Source: Rummagene, which extracts columns of genes from supplementary tables. Genes are given as human symbols even where the study used another organism, and not in the table's order.

Genes (8): OSGIN1, HMOX1, IGDCC3, PPP1R3C, NFE2L2, HPRT1, ACKR3, ATF3
Column: mmc5.doc-0-Supplementary_Table_1_Primers_used_in_quantitative_PCR_3
Caption: Supplementary Table 1Primers used in quantitative PCR

Paper: PMC3969604
